Gene lists read by software from the paper's tables and supplementary files (Rummagene). Names were converted to human gene symbols, whatever the organism studied; row order is not kept.

Genes (5): AQP5, AQP1, AQP4, AQP3, GAPDH
Column: Table1.DOCX-0-Unnamed_0
Caption: Click here for additional data file

Paper: PMC8542973
